Paper: PMC13669363
Source: Rummagene, which extracts columns of genes from supplementary tables. Genes are given as human symbols even where the study used another organism, and not in the table's order.

Column: 41698_2026_1674_MOESM1_ESM.pdf-30-GSK3B
Genes (12): ACTA2, ATP1A1, CD44, MAPKAPK2, MET, NDRG1, PIK3CA, PTEN, SLC7A11, TKTL1, VIM, WNT5A
